Gene lists read by software from the paper's tables and supplementary files (Rummagene). Names were converted to human gene symbols, whatever the organism studied; row order is not kept.

Genes (6): APOB BCAM BCL3 CELSR2 LDLR TOMM40
Column: main.nxml--Nearest_locus
Caption: Seven SNPs were statistically associated with circulating LDL-cholesterol concentrations at the genome-wide level (p<1·0×10−7; **table 2**)  Statistical associations (p<1·0×10−7) between Illumina SNPs and circulating concentrations of LDL cholesterol in a genome-wide meta-analysis of three UK study populations consisting of up to 4337 participantsTOMM40BCL3CELSR2APOBLDLRBCAM

Paper: PMC2292820
